Paper: PMC12412946
Gene lists read by software from the paper's tables and supplementary files (Rummagene). Names were converted to human gene symbols, whatever the organism studied; row order is not kept.

Column: pone.0326062.s002.xlsx-Table_S3_Protein_UniProt_ID-Unnamed_2; pone.0326062.s002.xlsx-Table_S7_Node_metrics-Unnamed_2
Genes (12): MARCO, KRTAP4-11, SLC38A10, TGM3, CAT, DDT, PRDX2, PRDX1, ALAD, PARK7, SOD1, SELENBP1
